Paper: PMC9876936
Gene lists read by software from the paper's tables and supplementary files (Rummagene). Names were converted to human gene symbols, whatever the organism studied; row order is not kept.

Column: 41598_2023_Article_27888.nxml--Sample
Caption: the expansion and contraction of the rock, and the greater the possibility of rock fragmentation**3**  The particle size composition of field soilG1G2G3G4G5G6Average
Genes (5): BAG6, C6orf47, CLIC1, GPANK1, PRB3
